Gene lists read by software from the paper's tables and supplementary files (Rummagene). Names were converted to human gene symbols, whatever the organism studied; row order is not kept.

Genes (7): HTT MATR3 MGAM MYOT PABPN1 PPP1CB SMN1
Column: ces-04-076.nxml--RBP-associated_muscular_disease
Caption: (**Table 1**)  Summary of selected RBP with prion like domain in neuromuscular diseaseVCPDMALSFXTASFTDLGMD1OPMDMPSMAMDIBMMGHD

Paper: PMC7146060
